Paper: PMC8711784
Gene lists read by software from the paper's tables and supplementary files (Rummagene). Names were converted to human gene symbols, whatever the organism studied; row order is not kept.

Column: fmicb-12-790714.nxml--Enzyme
Caption: instance, viruses utilize their proteins to control the host’s innate-immune signaling pathways for evasion (**Table 5**)  Viral proteins involved in cGAS-STING cascade signalingSTINGIκBαSTING-TRAF3-TBK1 complexIRF3cGASTBK1STAT1Hsp90Karyopherins
Genes (7): MYSM1, OTUD5, TRIM29, TRIM32, TRIM7, USP44, USP49

Column: fmicb-12-790714.nxml--Target_proteins
Genes (5): HSP90AA1, IRF3, STAT1, STING1, TBK1
